Paper: PMC4032272
Source: Rummagene, which extracts columns of genes from supplementary tables. Genes are given as human symbols even where the study used another organism, and not in the table's order.

Column: pone.0096186.pdf-1-Nearest_Gene
Genes (29): PIK3C2G, UBE3D, JPH3, LRRC4C, BCL11A, CNOT2, GPC6, EFNA5, SI, HMGN3, SSBP3, A4GNT, CPM, SCHIP1, GATB, TENT5A, HSPG2, SOX14, TANC1, HTR1B, SH3D19, CDH12, PDPN, ZNF804A, NR4A2, SMYD3, XK, CDH18, FHIP1A

Column: pone.0096186.pdf-2-Nearest_Gene
Genes (9): FBXO15, SLC39A6, ZNF280C, CHST9, PRKG1, LUZP2, CDH18, CDC42EP2, CNTN3

Column: pone.0096186.pdf-3-Nearest_Gene
Genes (32): NTRK2, SLC4A8, SLC17A5, HACD2, HTR6, KIF5C, EFNA5, USP44, XK, SI, APTX, SEMA3D, CHST11, IFFO2, ATOX1, DNAJA1, METAP1D, MPZL1, NFX1, UNC80, NCAM2, OTOL1, UBQLN1, HTR1B, MGAT5, BCAT1, BNIP3L, PEBP4, GKAP1, IKZF1, CPM, FRMD3

Column: pone.0096186.pdf-4-Nearest_Gene
Genes (37): LHX4, GPC6, REG3A, SREK1, XKR4, FBXW7, SOX21, PIWIL3, MYO18B, TMEM154, AXDND1, RALGPS2, DGAT1, SOD2, SNX16, TMEM131L, NR3C2, OR4K13, SLC38A6, ABCC4, RGS6, SFRP2, GLB1L2, DCT, GALNT16, NRXN1, BUD13, GATB, NDUFS4, LRRTM4, CRISPLD1, ZNF706, SERINC5, SLC39A9, LCLAT1, RGS22, RASGRP1

Column: pone.0096186.pdf-5-Nearest_Gene
Genes (19): PDZD8, HTRA1, G2E3, WDR11, TINAG, ZNF385D, NRG1, PRKD1, CDH12, LRFN5, PIK3C3, CDH18, CBLN2, CDC42EP2, SLC14A2, UNC5D, TENM1, GFRA1, CDH7

Column: pone.0096186.pdf-8-Nearest_Gene
Genes (9): SH3PXD2A, CNNM2, RTKN2, CCDC179, CFAP58, SLK, CXCL12, STS, SORCS1

Column: pone.0096186.pdf-10-earestGene
Genes (13): NUAK2, SLC30A1, BUD13, DCT, PDE7A, SORL1, DIS3, ALKBH8, REG3A, CTNNA2, RGS22, KLHL29, XKR4

Column: pone.0096186.pdf-11-earestGene
Genes (14): CH25H, HHEX, CRTAC1, TBC1D12, SFRP5, PHGDH, CC2D2B, CYP26A1, CYP2C19, ZNF605, PCDH15, CDH2, CCNJ, SLC7A11

Column: pone.0096186.pdf-13-Unnamed_5
Genes (13): CPNE8, NFIB, CSRNP2, BCAT1, CDC50B, PPARGC1A, SPARC, SLC38A6, ATOX1, GLRA1, SCAF11, PPA2, DHRS7

Column: pone.0096186.pdf-14-NearestGene
Genes (11): SUB1, PRLR, SPHK2, EGFLAM, TBC1D4, SLC2A5, FERMT1, AK8, GDNF, TRAPPC9, DGAT1
